Paper: PMC6440078
Source: Rummagene, which extracts columns of genes from supplementary tables. Genes are given as human symbols even where the study used another organism, and not in the table's order.

Column: 13287_2019_1215_MOESM1_ESM.docx-4-ACTR1A
Caption: an important fraction of EV content, being key contributors to their overall biological function [**1**]  Table S1. miRNA expression in ASC-EVs (not normalized). Table S2. Shared miRNAs in ASC-EVs (normalized). Table S3. Top 63 ASC-EV-embedded miRNAs falling in the first quartile of expression. Table S4. ASC-EVs miRNAs in the first quartile of expression and OA-related [52]. Table S5. Targets expressed in IL-1β-treated FLSs for 11 miRNAs present only in ASC-EVs. (DOCX 53 kb)
Genes (43): AK2 APP ARF1 ASCC2 BTG1 CALU CAPNS1 CCND1 CCND2 CCND3 CDK6 CREB1 CRKL CS DCBLD2 DEK DNAJB6 EIF3L EXT1 EZR FKBP14 FKBP1A GAPDH GMFB GNAI2 GNS GRSF1 HNRNPM IL6 ITM2B KCTD5 KDELR1 KLF6 KPNA4 KPNB1 LDLR LPP MCM4 MCRS1 NFKB1 NOP2 NPM1 PRXL2A

Column: 13287_2019_1215_MOESM1_ESM.docx-4-OCIAD1
Genes (39): PAICS PAPOLA PFN2 PITX1 PLS3 POM121 PPT1 PRDX3 PRNP PSAP PSME1 PSMF1 PTP4A2 PTPN4 PUDP PURB RAB5B RANGAP1 RCC2 RHOC RPL36 SERF1B SH3PXD2A SLC38A2 SLC7A1 SNRPB SOD2 STX16 SYF2 SZRD1 TMEM59 TOMM20 TPI1 TRAF3IP2 TXNIP UBA52 VAMP3 YIPF6 ZMYND11
